Paper: PMC6365663
Gene lists read by software from the paper's tables and supplementary files (Rummagene). Names were converted to human gene symbols, whatever the organism studied; row order is not kept.

Column: fcell-07-00003.nxml--SLC_name
Caption: in Arabidopsis thaliana, and 53 members have been identified in humans. As summarized in **Table 2**  Current list of MCF membersaSLC25A1SLC25A2SLC25A3SLC25A4SLC25A5SLC25A5P1SLC25A6SLC25A6P1SLC25A7SLC25A8SLC25A9SLC25A10SLC25A11SLC25A12SLC25A13SLC25A14SLC25A15SLC25A15P1SLC25A16SLC25A17SLC25A18SLC25A19SLC25A20SLC25A20P1SLC25A21SLC25A22SLC25A23SLC25A24SLC25A25SLC25A26SLC25A27SLC25A28SLC25A29SLC25A30SLC25A31SLC25A32SLC25A33SLC25A34SLC25A35SLC25A36SLC25A37SLC25A38SLC25A39SLC25A40SLC25A41SLC25A42SLC25A43SLC25A44SLC25A45SLC25A46SLC25A47SLC25A48SLC25A49SLC25A50SLC25A51SLC25A51P1SLC25A51P2SLC25A51P3SLC25A52SLC25A53
Genes (53): MTCH1 MTCH2 SLC25A1 SLC25A10 SLC25A11 SLC25A12 SLC25A13 SLC25A14 SLC25A15 SLC25A16 SLC25A17 SLC25A18 SLC25A19 SLC25A2 SLC25A20 SLC25A21 SLC25A22 SLC25A23 SLC25A24 SLC25A25 SLC25A26 SLC25A27 SLC25A28 SLC25A29 SLC25A3 SLC25A30 SLC25A31 SLC25A32 SLC25A33 SLC25A34 SLC25A35 SLC25A36 SLC25A37 SLC25A38 SLC25A39 SLC25A4 SLC25A40 SLC25A41 SLC25A42 SLC25A43 SLC25A44 SLC25A45 SLC25A46 SLC25A47 SLC25A48 SLC25A5 SLC25A51 SLC25A52 SLC25A53 SLC25A6 UCP1 UCP2 UCP3
